Gene lists read by software from the paper's tables and supplementary files (Rummagene). Names were converted to human gene symbols, whatever the organism studied; row order is not kept.

Genes (1042): CCL2, LHX6, KCNA2, ELAVL4, AGAP6, EPB41L1, TACR1, GRM4, EN2, GLUD1, CDH10, PCDH17, CREB3L3, HPCA, DLGAP2, TNR, TSPAN7, ID1, NAGS, SYT9, GGT1, KRAS, SLC25A12, SLC30A3, TLX3, SYN3, HTR3C, GRM5, SLC6A17, SLC4A8, ALDH18A1, NLGN3, DAGLA, TUBA4A, ASCL1, SULT1A3, PLCB4, LMX1B, NPY, PPFIA1, AVPR1B, WNT5A, SLC1A2, ATP7A, ALOX15B, ACTN1, MAPK8IP2, CAMK2B, NTSR1, FZD9, VPS18, GSK3A, HTR7, STAU1, GRIN2D, DNM3, RFC4, KMO, ADCY2, SSTR1, CNTN2, ARL6IP5, SV2A, CEP104, DRD2, SLC38A5, P2RX1, PRKAR1A, OR10J5, GABRQ, GRM6, USP8, HCN1, PLCB2, PLA2G4E, ABHD6, ADORA1, AGAP5, MDGA1, ABHD17C, PPP2R5E, KPNA1, MANF, RGS14, HDAC2, FTCD, GDNF, PPP2R1B, RAF1, RAB11A, TACR3, GABRA2, PPP2R3C, SYT10, RNF19A, CNIH3, GOT1, USP46, SLC18A2, PLPPR4, KPNA2, CAMK4, GSK3B, GBP7, DYNLL2, CALB1, TRH, VEGFA, WNT3A, PLD2, TANC1, IGSF9B, PRKAB2, RELN, CASK, ALDH2, PLA2G4C, TRPC1, PTK2B, GLUD2, NPR1, FZD1, GABRA1, GNAI1, EPHA7, GPR156, GRIK4, GABRR1, HOMER2, PLCL1, SHISA6, FLNA, LRFN3, LRRTM1, OR10H1, KIF5B, GRIN1, GRIP2, GBP3, DNAJB1, ABR, AVP, ASL, GNA11, NLGN2, SLC12A2, PPP2R5A, PDE1B, ARL6IP1, KCNJ3, PHOX2A, CAMKK2, P2RX7, MACROD2, TRPC4, BCL11A, CLSTN2, GJA1, GSG1L, HRH2, HRH3, SH3GL2, CAMKK1, CALY, RIMKLB, SHISA8, FBXL20, IL1RAPL2, DLX1, SNCG, GPM6A, AKT3, GGT5, GPR143, SRC, GABBR2, AASS, CTTNBP2, NAA11, SH3GL3, WNT3, HSPA8, TNF, FMR1, RGS9, CDNF, HPRT1, CYP2D7, KCNJ6, NBEA, WASF3, MAPK12, GABRA6, SLC17A7, NETO2, PSEN1, DVL1, ABHD12, GGCX, SNCAIP, PRKAR2A, SLC1A3, PRKAB1, CDKL5, FOS, OXTR, CLN3, PLA2G6, SLC6A11, NCSTN, PLCB1, ATP2B3, DMRTA2, GNB2, UNC13C, PER2, SYN2, SYT1, EPHB2, OR6T1, AP2M1, CHRM1, GRIK5, CNIH2, PLA2G4B, KIF5C, NHERF2, AADAT, LRRTM2, KCNB1, BAIAP2, AKT2, CLIC6, CHRM3, KLF16, NALCN, RFC3, INHBA, ARPC5L, MAOB, TUBB3, NAPB, ARC, EPS8, MAPT, TUBA4B, CSNK1D, GNAO1, TRPM1, GAD2, WNT2, IFNG, GRK3, LIN7C, HTR2B, CHRNA6, GIPC1, CACNA1D, DDX3X, CLPTM1, PCDH8, SPTBN2, CACNA1B, GRIN2B, GRIN2A, CLN8, DLGAP4, ADORA2B, PPP1R9B, PHB2, PPFIA4, CHRM4, P2RY4, RNF180, GRIK2, SHANK3, CYP2J2, PARP1, ZDHHC2, GABRB2, GIT1, CHRNA4, GRM1, CSNK1E, SYT15, PPP1CB, RGS8, AKT1, PARP3, DNM1, NAA10, ADGRL3, SYT12, SLC32A1, CSPG5, PTEN, GAP43, SHISA9, CALML3, MEF2C, CBLN2, SORCS3, SLC3A1, MYO6, MAOA, ARHGEF9, CDK5R1, NLGN4Y, FOLH1, OR11H4, ATP2B2, PLCL2, PIN1, DGKE, RAB3B, NTRK1, SYK, PPP3CB, TSPOAP1, VCP, LRRC4B, SCN1A, SLC38A1, STX4, CXCL12, GNGT2, MOXD1, GRIN2C, CCR2, DRD5, SLC1A4, NCALD, SH3GL1, EN1, NF1, RFC5, GABRE, SLC22A1, PRKAR2B, P2RX6, MAPK11, SLC6A3, PPP2R5D, CACNG4, ADORA2A, CTBP2, JAK2, PRKACB, CLSTN3, KIF5A, LRRK2, SLC7A11, RNF167, NSF, GRIA1, SLC22A3, NPAS4, PHF24, SMO, SYT7, PRNP, GNA12, DBH, TUBB4B, ADGRA1, TUBB1, GABRB3, PRKX, GABRG3, FXR1, LRFN4, CASP3, PINK1, CALM2, CREB3, ERBIN, RAB3A, PRKAR1B, ATAD1, HPS4, NOS1AP, TUBB2A, PLP1, TGM2, FGF20, ITPR1, GRIN3B, BIN1, GABRD, NRG1, TUBB6, CREB3L2, PPP1R1B, LRTOMT, PFN2, HTR2C, GLS2, GPC4, TPH1, DNAJC5, FBXO45, ADHFE1, TUBB4A, HTR1B, CHRNB3, FOXA2, SLC6A13, SRD5A1, TNNI3K, ADCY4, AIFM1, ADCY6, NETO1, PTPN4, NRG3, SPARCL1, WNT7A, NPY5R, RAB20, NTNG2, MDM2, SYT2, ARF4, OR10H4, UFL1, PACSIN2, CDH8, TIAM1, NTRK2, DKK1, GRM2, ADCY7, GRIN3A, EFNA5, GNG11, SLITRK4, CALM1, PRKACG, OLFM2, APBA1, GBP2, ATF2, CHAC2, EFNB2, GNG12, HTR5A, PRKAG3, NSG2, PPM1F, TUBA8, JMJD7-PLA2G4B, MTHFS, AP2B1, GNG2, VAMP2, POLG2, PLAT, SLC6A1, OR5T2, ARHGAP22, AGAP2, FPGS, HAP1, KCNJ4, HOMER1, GLUL, CAPRIN1, CNR1, AP3D1, MT-ND2, VWC2, DNAJC14, RPS6KA3, MACROD1, CPLX1, NPTX1, GHSR, TUBA1A, PTPRD, RPS6KA6, GRIA2, EGLN1, TMLHE, PCNA, GABRR2, TPBG, GNAQ, RAPSN, POLG, CACNA1C, NOS1, ADAM23, GNA14, MAPK14, RPS6KA2, CREB3L1, GABRG1, GNG8, CRH, ACTC1, GNG3, MAPK8, PPP2R2C, LRRC4, PLA2G4A, ATP2B1, PHGDH, DAG1, ABHD17A, UNC13A, ATP2B4, LRRC4C, CACNA1A, TUBB8B, NUMB, CACNG7, PPFIA3, RELA, BCR, PRKAG1, PRMT5, CREB1, CACNG2, GNG4, FRRS1L, PRKAA1, HOMER3, GNA15, GCLC, YWHAZ, DRP2, HTR6, TUBA1C, KCNN2, PPP3CC, TPRG1L, SLC22A2, FARP1, SLC25A13, PARK7, EPHA4, CALML6, AKAP9, SPTBN1, NOSTRIN, SLC18A1, ERBB4, GATA2, IRGM, PPP1CC, PRKCE, GABARAPL1, SYT3, PSD2, KCNJ10, NECAB2, DTNBP1, UCN, KCND3, RPS6KA1, GAD1, GCLM, RGS7BP, LIN7A, CDH1, ADCY3, CREB5, FCSK, PRKCI, NAPA, PRKCB, CHRNB2, NPS, GRK2, GABRR3, KCNJ9, PPM1E, RTN4R, HAL, SLC1A1, PITX3, GNAI2, GABRA4, PRKCZ, RASGRF1, SYNDIG1, LHFPL4, TRAK2, FERD3L, PTGER1, UNC13B, MAPK10, GNAT3, ALDH5A1, PRKACA, NTRK3, AGAP1, SLC1A7, NPTN, DGKQ, CYP4X1, OARD1, EIF4A3, CYP2C8, TRAK1, ADAM10, ATF4, TSHZ3, PPP3CA, NHERF1, BRAF, HELT, GNAI3, IGF1R, GNG7, SHH, TAF9, PLD1, ALOX5, GNAS, CHRM2, HTR1A, PRR7, TPH2, SLC29A4, CYP2C18, ADCY5, IGSF11, GBP5, GOT2, BSN, CANX, CLOCK, LRRTM3, SLC38A2, DLGAP1, GABARAP, CRTC1, SFRP1, PRKCA, NRXN1, SLC38A7, NKX2-1, FLOT1, GPR37, DLGAP3, SNAP25, MAPK15, EIF4E, CLSTN1, PTPRO, GABPA, GNG13, CDK5, JAKMIP1, HTR3B, ZDHHC3, PFN1, IQSEC3, TUBA1B, RAC1, PPP2R5C, ACTBL2, CACNG5, ADRA2A, PRRT2, SFRP2, DGLUCY, AKAP5, OLFM3, CTNNB1, PPP2R2A, KCTD7, PRKCG, PARP16, NRGN, SQSTM1, NEFL, C1QBP, LGI1, WNT1, SLC17A8, GNGT1, LILRB1, GABRA5, CNTNAP4, ITGAM, ATF6B, DLX2, RSPO2, CDH11, RIMKLA, POLB, RIMS1, CYP2C19, DNM2, AANAT, HTR1D, SCRIB, TUBA3D, OR5T3, GNB3, ADCY9, MYL12A, FYN, PLA2G4D, SLC6A6, IFNGR2, GNAT2, GRIK3, GABARAPL2, CTNND1, PPFIA2, WNT9B, CAMK1, RAP1A, ACTN2, CBLN4, ZDHHC12, GPHN, ROR2, BMAL1, KCNJ2, ALOX15, GABBR1, ERC2, CDC42, GNB4, STX1A, PRAF2, GNG10, NLGN4X, PRKAG2, PPP2R3B, GRID2, LRP6, HCN3, TAMALIN, SYT4, CYP2C9, CPT1C, ALOX12B, AGAP4, CHRM5, OPHN1, CDH2, NRAS, CACNB4, GNB5, GNAL, PPP2CB, TNIK, CHAC1, PAK3, VWC2L, ARHGEF7, ARAF, PPP2CA, RAPGEF3, PNKD, ARF6, MAPK9, SLC25A22, SLC6A12, SYT5, GGT7, SERPINE2, RAB7B, TOR1A, HIP1, ATP1A3, BTBD9, EPHB1, AP2A1, CPS1, KCNJ5, PPP2R5B, CNKSR2, OTX2, ALDH4A1, GNB1, ITGB2, OAT, ARFGEF2, PLEKHA5, MAPK1, CAMKV, ALK, GABRA3, CACNA1F, OR10H3, PLA2G4F, ITPR2, BBOX1, MAL2, ADRA1A, UROC1, ATP1A2, ELAVL1, CLCN3, PLCB3, GRID1, CA7, GRIP1, DRD4, KCNJ16, TRPV1, CNR2, DLG3, ARRB2, GGT6, NPTX2, HTR1E, CHRDL1, GLRB, PRKN, GABRB1, PTGS1, EXT1, NRP2, RGS4, AP2S1, HTR3E, RFC2, AP2A2, SLC12A5, FGF8, PALM, CHRNA5, PPP2R2B, ARHGAP44, TUBB2B, FXYD6, GABRP, CTH, SHISA7, RHOA, DLG1, PPP1CA, TGFB2, SLITRK1, ARRB1, SYT8, COMT, GPM6B, PPP2R1A, IL1RAP, PPP3R1, GRIK1, PCLO, ABLIM3, GRIPAP1, BAIAP3, SHANK2, CADPS, CPEB4, SEMA3F, GNG5, PDPK1, SLC17A6, AMDHD1, FOXA1, ALS2, SLC6A4, SLC38A3, SYNGAP1, DGKZ, DGKI, RNF10, PAK2, SLITRK2, GBP1, DCPH1, PPM1H, PURA, ALDH1A1, HTR3D, GNAT1, ABCC4, SYT17, ALOX12, NR4A2, IL1RAPL1, DLG2, FZD3, RASD2, CA2, CNTN5, KCNJ12, CRHBP, GCH1, RAC3, CACNG3, TUBB8, CALML4, SNCA, SLC25A18, PHOX2B, EZH2, FEZF2, RAB43, CALML5, SYT11, SCN10A, NRP1, CAMK2G, BCAN, OTP, GNA13, ABL1, DISC1, GHRL, GNAZ, RASGRF2, OR11H7, SLC6A2, SYT13, NPTXR, FLRT3, PRODH2, OR10H2, ARPC2, HRH1, FLOT2, DUSP1, AVPR1A, STX3, SNCB, ITGB3, DBN1, TUBA3C, ADCY1, RAB8A, KLHL24, SYT6, NLGN1, HIF1A, RYK, VPS35, AGAP9, GRIA4, PTGS2, ITPR3, CAMK2A, OR10H5, VEGFD, DLG4, HTR3A, CAMK2D, EPRS1, MAPK13, ADCY8, AGAP3, GRIA3, NTNG1, GABRG2, HRAS, GRM8, SIN3A, CADPS2, LIN7B, GSX2, LYN, GBP4, PPP2R3A, ARHGAP39, OPRK1, CALM3, PORCN, ATCAY, PRODH, NRCAM, CAV2, TMBIM6, APOE, GUCY1B1, TUBA3E, AMIGO1, CX3CL1, DRD1, HRH4, APP, MAP2K1, KIF17, PICK1, CREB3L4, CYP2D6, GBP6, HTR1F, RAB3GAP1, PARP2, KCNJ15, PRKAA2, P2RY1, NR1H4, LMX1A, KCND2, EFNB3, CACNA1S, PPP2R2D, SLC6A9, HAPLN4, GLS, ACTB, NSG1, PLG, STXBP1, LRRC7, DRD3, DDC, ABAT, FZD4, TOMT, TUBAL3, CBLN1, CTBP1, HTR4, CACNG8, TH, SCN2A, GRM3, ARX, EARS2, SHANK1, SLC7A13, RPL22, PPP3R2, DAO, KCNA1, LRFN5, SLITRK3, LBX1, GRM7, CORO1A, ITGB1, HTR2A, MAPK3, KCNA3, SYN1, GUCY1A1, TAT, SLC1A6
Column: 41380_2024_2457_MOESM2_ESM.xls-PGS_neurotransmitter_pathways_n-Gene

Paper: PMC11412910
